Gene lists read by software from the paper's tables and supplementary files (Rummagene). Names were converted to human gene symbols, whatever the organism studied; row order is not kept.

Genes (41): ADD1, ATP2A1, BAZ1B, BBX, CADM2, CPEB4, DENND1B, DOCK3, EFCAB13, FBLIM1, FNBP1L, FUT2, GCKR, GRK4, GTF2I, HTT, IHO1, KANSL1, KPNA7, LAT, MEF2C, NEUROD2, OR8G1, PDE4A, PLEKHH3, RBMS1, RNF123, SANBR, SBK1, SCAPER, SGIP1, SLC38A3, SLC39A8, SORL1, SPATA31H1, SRCAP, TAFA5, TCF4, TET2, THOC5, TUBD1
Column: Table_1.xlsx-Table_S7-Unnamed_5

Genes (36): ADD1, BAZ1B, BBX, CAMKV, CNTN5, CPEB4, DENND1B, DOCK3, FUT2, GCKR, IFT172, KANSL1, KLF3, KPNA7, LRPPRC, MACROD2, MANBA, MAP3K20, MSANTD1, MTF2, OR8G1, PER3, PHF5A, QRICH1, RNF123, SANBR, SLAIN2, SLC39A8, SPATA31H1, SRCAP, TCF4, TXNL4B, UBIAD1, VMP1, ZFPM2, ZNF629
Column: Table_1.xlsx-Table_S8-Unnamed_5

Genes (15): ARIH2, CFL1, DR1, IL27, KAT5, LCORL, LIN28A, MEF2C, PLEKHH3, PNKD, SLC39A8, SMAD3, SRCAP, TRAIP, UBQLN4
Column: Table_1.xlsx-Table_S10-Unnamed_5

Genes (21): ARIH2, ATP6V0A1, CA1, CTSW, FAM174C, HORMAD1, IL27, MSRA, MTF2, MYT1, P4HA2, PLA2G12B, PMFBP1, PNKD, POLR3H, SLC39A8, SMAD3, TASOR, TRAIP, TXK, VEGFB
Column: Table_1.xlsx-Table_S11-Unnamed_5

Genes (11): ARNT, CACNB4, CAVIN1, FDFT1, LIN28A, MAN1A1, NICN1, PLEKHG5, PNKD, TET2, TRAIP
Column: Table_1.xlsx-Table_S12-Unnamed_5

Genes (52): ADCY3, APEH, ATG16L1, BACH2, CAMK2A, CCL7, CCNY, CDKAL1, CUL1, DENND1B, FCGR2A, GALC, GCKR, GPR35, HECTD4, HORMAD1, HORMAD2, IFNGR2, IL10, IL1R2, IL23R, INAVA, ITGA4, ITLN1, JAK2, KPNA7, LPP, NDFIP1, NOD2, OSMR, OTUD3, PLCG2, PRDM1, PTPN2, PUS10, RGS14, RMI2, RORC, SBNO2, SLC22A5, SMAD3, SNAPC4, STAT3, TNFSF15, TSPAN14, TYK2, UBE2L3, ZFP36L1, ZMIZ1, ZNF365, ZNF831, ZPBP2
Column: Table_1.xlsx-Table_S13-Unnamed_3

Genes (51): ADAM15, ATG16L1, BACH2, BSN, CARD9, CCL7, CD244, CDH13, CDKAL1, CREM, DENND1B, DNAJC27, FUT2, GALC, GCKR, HECTD4, IFNGR2, IL10, INAVA, IRGM, ITGA4, JAK2, KSR1, LACC1, LPP, LTBR, MMP9, NDFIP1, NOD2, PDK1, PLAU, PRDM1, PTPN2, PTPN22, PUS10, RMI2, RSPO3, SBNO2, SLC39A8, SMAD3, SP140, SPATC1, STAT3, TNFSF15, TSPAN14, TYK2, UBE2L3, ZFP36L1, ZMIZ1, ZNF365, ZPBP2
Column: Table_1.xlsx-Table_S14-Unnamed_3

Genes (50): APEH, ATG16L1, BACH2, CCL7, CDKAL1, CREM, CUL1, DENND1B, FCGR2A, FERMT1, FOXP1, GALC, GPR35, HECTD4, HORMAD1, HORMAD2, IFNGR2, IL10, IL23R, INAVA, ITGA4, ITLN1, JAK2, KIF9, LPP, NDFIP1, NOD2, OSMR, OTUD3, PLCG2, PRDM1, PTPN2, PUS10, RGS14, RMI2, RORC, SBNO2, SLC22A5, SMAD3, SNAPC4, STAT3, TNFSF15, TSPAN14, TYK2, UBE2L3, ZFP36L1, ZMIZ1, ZNF365, ZNF831, ZPBP2
Column: Table_1.xlsx-Table_S16-Unnamed_3

Genes (48): ADAM15, ATG16L1, BACH2, BSN, CARD9, CCL7, CDH13, CDKAL1, CREM, DENND1B, DNAJC27, FUT2, GALC, GCKR, IFNGR2, IL10, INAVA, IRGM, ITGA4, JAK2, KSR1, LACC1, LPP, MMP9, NDFIP1, NOD2, PLAU, PRDM1, PTPN2, PTPN22, PUS10, RMI2, RSPO3, SBNO2, SLAMF8, SLC39A8, SMAD3, SP140, SPATC1, STAT3, TNFSF15, TSPAN14, TYK2, UBE2L3, ZFP36L1, ZMIZ1, ZNF365, ZPBP2
Column: Table_1.xlsx-Table_S17-Unnamed_3

Paper: PMC11798781
